Paper: PMC10980720
Gene lists read by software from the paper's tables and supplementary files (Rummagene). Names were converted to human gene symbols, whatever the organism studied; row order is not kept.

Column: 41598_2024_57836_MOESM1_ESM.docx-0-Gene_Symbol
Genes (60): SIN3B, SAFB2, RBM5, TSPYL2, CELF6, CHD2, U2AF1L4, RBMS3, TTC14, CLCN6, MICU3, WDR6, GPRASP1, RBM6, ZNF471, MATCAP1, ZNF76, AKAP8L, MSANTD2, ZMAT1, TNS2, ARGLU1, LENG8, MAN2C1, KLHDC1, ARMCX4, LUC7L, WDR19, ZSCAN18, PHF1, RUFY3, NPHP3, ARHGEF17, PAN2, SLC25A27, RXRB, APBB3, CREBZF, SYNE1, POU6F1, ING5, DDX17, NICN1, EZH1, TUBGCP6, TRIM52, TAF1C, ZNF83, ZNF540, MLLT6, CLK1, RNPC3, SRSF5, FHIP2B, TTLL3, DMTF1, PNISR, EXD3, RIC3, FYRD1
